Paper: PMC5679654
Gene lists read by software from the paper's tables and supplementary files (Rummagene). Names were converted to human gene symbols, whatever the organism studied; row order is not kept.

Column: ppat.1006713.s018.doc-0-Target
Caption: internal controls transcripts, and HCV RNA levels were analyzed by qPCR using gene-specific primers (**S1 Table**)  qPCR primers for gene expression analysis.(DOC)  Click here for additional data file
Genes (23): BIRC3 CCL5 CXCL10 CXCL8 EIF2AK2 IL32 IL6 IRF1 IRF3 IRF7 ISG15 ISG20 MT-CO2 MX1 OAS1 OASL RELB RSAD2 SGPP2 SNF8 TRAF1 VPS25 VPS36
